Gene lists read by software from the paper's tables and supplementary files (Rummagene). Names were converted to human gene symbols, whatever the organism studied; row order is not kept.

Genes (833): ABCA3, ABCC2, ABHD12B, ABTB3, ACBD7, ACKR3, ACTA2, ACTG2, ADA2, ADAMTS18, ADAMTS4, ADCK2, ADCY5, ADCY8, ADGRB2, ADGRE5, ADGRF5, ADGRG2, ADGRG6, ADGRL2, ADM, AFAP1L2, AFF1, AFF3, AGPAT3, ALK, ALPK2, ALPL, AMER2, ANGPT1, ANGPTL1, ANKRD33B, ANO5, ANPEP, ANXA1, AP3B2, APBB2, APCDD1, APLNR, APOLD1, ARG2, ARHGAP20, ARHGAP23, ARHGAP28, ARHGAP29, ARHGAP31, ARHGAP45, ARHGDIB, ARHGEF16, ARHGEF28, ARHGEF40, ASCL2, ASRGL1, ATP6V0E2, ATP8A1, B3GALT5, B3GAT2, BAMBI, BCL11A, BCL11B, BDNF, BEND7, BEX1, BEX2, BGN, BLACAT1, BLVRB, BMAL2, BMP4, BMP5, BNC1, BNC2, BRSK2, C1S, C2CD4A, C2CD4C, C3orf52, C3orf70, CA14, CA4, CABP1, CACNA1B, CACNA1E, CACNA1G, CALCRL, CALD1, CAMKV, CAMSAP3, CARMIL1, CAVIN1, CAVIN4, CCBE1, CCDC169, CCDC177, CCDC69, CCDC80, CCDC88C, CCL2, CCN1, CCN2, CD109, CD24, CD248, CD34, CD4, CD55, CD82, CD9, CDC42EP5, CDH2, CDH20, CDH4, CDK18, CDK6, CDON, CDX2, CELSR1, CELSR2, CER1, CHRDL1, CHRND, CHST15, CHST2, CHSY3, CKB, CKMT1A, CKMT1B, CLDN1, CLEC1A, CLIP4, CLVS2, CNN1, CNTNAP4, COBLL1, COL11A1, COL12A1, COL16A1, COL1A1, COL1A2, COL23A1, COL26A1, COL3A1, COL6A1, COL6A3, COL9A3, COLEC12, CPED1, CPNE4, CPQ, CRABP1, CRB2, CREB3L1, CRHR1, CRISPLD2, CSF1, CSMD2, CSRNP3, CTNNA2, CTNND2, CTSH, CTSK, CUBN, CUX2, CX3CL1, CYBRD1, CYP1B1, CYP24A1, CYP39A1, CYTL1, DAB2, DACH1, DACT3, DAPK2, DBNDD2, DCLK1, DDR2, DES, DIPK2A, DIRAS1, DISC1, DISP1, DLGAP1, DLL1, DLX1, DMTN, DNAH11, DNAH9, DNAJC12, DNMT3B, DOCK11, DOCK3, DPF3, DPP4, DPP6, DPPA4, DPYD, DPYSL5, DSC2, DSC3, DSG2, EDAR, EDIL3, EDN3, EDNRA, EFEMP1, EFNA5, EFNB2, EMB, EMID1, EMILIN1, EMILIN2, ENDOD1, ENO2, ENPP4, EPB41L4A, EPHA3, EPHA5, EPHA7, ERC2, ETS1, EVA1B, EYA1, F11R, FABP3, FAM124A, FAM13C, FAM184A, FAM241B, FBLN2, FBLN5, FBN1, FERMT2, FGF12, FGF13, FGF17, FGF19, FGF7, FGF8, FGF9, FGFBP3, FGFR2, FGFRL1, FHDC1, FHIP1A, FHL3, FIGN, FLNC, FLRT1, FLRT3, FLT1, FMN2, FOXB1, FOXD3, FRAT2, FRMD5, FRMD6, FRZB, FUT9, FZD10, FZD8, GABRA2, GABRB2, GABRQ, GAD1, GADD45B, GAL3ST3, GALNT17, GALNT18, GALNT2, GAS1, GATM, GBX2, GCHFR, GCNT1, GCNT2, GCOM1, GDF10, GFPT2, GLB1L2, GLCE, GLDC, GLI2, GLIS3, GLT1D1, GLT8D2, GMPR, GNG11, GNG2, GNG4, GNG7, GPC6, GPM6A, GPM6B, GPR153, GPR160, GPR176, GPRC5C, GRAMD1B, GREB1L, GRIA3, GUCY1A1, GXYLT2, HAPLN1, HAS2, HAS3, HCN1, HDAC9, HDC, HERC5, HEY2, HEYL, HLA-C, HNF1B, HNMT, HOOK1, HOXA2, HOXA3, HOXA4, HOXB1, HOXB3, HOXB4, HOXB9, HOXC10, HOXC11, HOXC4, HOXC6, HOXD10, HOXD11, HOXD12, HOXD13, HOXD4, HS3ST3A1, HS3ST4, HSD17B14, HSPA12B, HUNK, IER3, IFI6, IGFBP3, IGFBP7, IGFBPL1, IGSF10, IGSF3, IGSF9, IGSF9B, IL11RA, ILDR2, INA, INKA1, INPP4B, INSYN1, IRAG1, IRS1, IRX2, ISLR2, ITGA1, ITGA4, ITGA7, ITGA9, ITM2C, ITPR3, JAM2, JPH2, KAZN, KCNC1, KCNC4, KCNIP1, KCNK10, KCNK2, KCNMB1, KCNQ5, KERA, KHK, KIAA0040, KIAA1671, KIAA1755, KIF1A, KIF21A, KIF5A, KIFC3, KIRREL3, KISS1R, KLF6, KLHL14, KLHL4, KREMEN1, KSR1, L1CAM, LAMA2, LAMA4, LAMB1, LAMC3, LARGE2, LEMD1, LGALS1, LGALS3BP, LHFPL2, LHX2, LIFR, LIMA1, LIN28A, LMO2, LMX1B, LNX2, LONRF2, LOX, LPAR1, LPL, LPP, LRAT, LRATD1, LRRC10B, LRRC17, LRRC4C, LRRC55, LRRC8C, LRRN2, LRRN4CL, LSAMP, LSR, LY6G6D, LYPD1, LYPD6B, MAB21L2, MAL2, MAMDC2, MAML2, MAML3, MANSC1, MAOA, MAP1A, MAPK15, MAPK4, MAPKBP1, MAST1, MATN3, MBNL2, MBNL3, MCF2L, MDFI, MDFIC, MDGA1, MEF2C, MEIS1, MEIS2, MEOX2, METRN, METRNL, MFAP2, MGAT4A, MICAL2, MLLT3, MMP25, MNX1, MPP1, MPPED2, MPV17L, MPZ, MSANTD3-TMEFF1, MTUS1, MUSTN1, MXRA8, MYADM, MYB, MYCL, MYD88, MYL9, MYO16, MYO3A, MYO5B, MYOCD, MYOF, MYZAP, NBEAL2, NBL1, NBPF10, NBPF14, NBPF19, NCKAP5, NDP, NEBL, NECAB2, NEDD9, NEFH, NEUROG2, NEXMIF, NFASC, NFATC1, NFE2L3, NFIA, NGFR, NHSL2, NID2, NKD1, NKD2, NKX1-2, NKX3-1, NKX6-1, NOG, NOTCH2, NPDC1, NPR3, NPTXR, NPY1R, NQO1, NR2F1, NR2F2, NR3C1, NRCAM, NRG2, NRIP1, NRXN2, NTF3, NTRK2, NXPH4, OLFM2, OLFM3, OLFML1, OLFML2A, OLFML3, OR8S1, OSMR, P3H2, P4HA2, PABPC4L, PAG1, PAIP2B, PALM2AKAP2, PARD6B, PAX3, PBX3, PCDH17, PCDH19, PCDH7, PCDH9, PCDHA10, PCDHGA10, PCDHGB7, PCOLCE, PCSK6, PCSK9, PCYT1B, PDE11A, PDE3A, PDE4B, PDE5A, PDGFC, PDGFD, PDGFRB, PDLIM4, PDPN, PDX1, PDYN, PDZD2, PDZRN3, PEAR1, PELI1, PFKP, PHLPP1, PI15, PIANP, PIR, PITX2, PKDCC, PKP2, PLAGL1, PLCB1, PLCH1, PLD5, PLEKHA6, PLEKHH1, PLPPR1, PLS3, PLXDC2, PLXNA2, PLXNA4, PLXNC1, PNMA3, PODXL, POU6F2, PRDM1, PRELP, PRKCZ, PRKG1, PROM1, PRR16, PRR36, PRRX2, PRSS23, PRSS35, PRSS56, PTGES3L, PTGS2, PTH1R, PTPRB, PTPRO, PTPRR, PWWP3B, RAB32, RAB3C, RAB3IL1, RAB3IP, RAPGEF3, RASGRP1, RASSF2, RASSF3, RASSF8, RBFOX3, RBMS3, REEP1, RFLNA, RFTN1, RFTN2, RGL1, RGMA, RGS16, RGS5, RGS6, RGS7, RHBDL3, RHPN1, RNF152, RNF175, RNF182, RPE65, RPRM, RPS6KL1, RRAGD, RTN1, RUNDC3B, RUNX1T1, RYR1, RYR2, S100A11, S1PR2, S1PR3, SACK1G, SACK1H, SALL1, SALL4, SAMD12, SAMD4A, SAMHD1, SAT1, SBF2, SCARF2, SCGN, SDC1, SDC2, SEC24D, SELENOM, SEMA3C, SEMA4D, SERTAD4, SFRP2, SGCD, SH2D3C, SH3BP5, SH3RF3, SHD, SHISA6, SHISA9, SHISAL2B, SHROOM3, SHTN1, SIPA1, SKIDA1, SLAIN1, SLC13A3, SLC16A10, SLC16A4, SLC16A9, SLC18A1, SLC1A1, SLC22A23, SLC24A2, SLC35F3, SLC35G2, SLC38A4, SLC6A15, SLC7A11, SLC8A3, SLC8B1, SLCO5A1, SLFN13, SLIT3, SLITRK6, SMAD9, SMOC1, SNAI1, SNAI2, SNTA1, SORBS1, SORCS2, SORT1, SOSTDC1, SOX10, SOX13, SOX2, SOX21, SOX6, SOX9, SP8, SPAG6, SPARCL1, SPATS2L, SPHK1, SPIN2A, SPINT2, SPOCK1, SPOCK3, SPON1, SPRY1, SPTBN1, SRCIN1, ST6GALNAC3, ST6GALNAC5, STAC, STC2, STEAP2, STEAP3, STK32B, STON2, STOX1, SULF1, SULT4A1, SVEP1, SVIL, SYNE1, SYNPO, SYNPR, SYT10, TAGLN, TBX15, TC2N, TCERG1L, TCF4, TCIM, TCN2, TEK, TENM2, TESC, TEX15, TFAP2B, TFAP2C, TFPI, TGFB1I1, TGFB2, TGFB3, TGFBI, TGFBR3, THBS1, THSD4, THSD7A, TIMP3, TIMP4, TJP2, TLCD2, TLN2, TM7SF2, TMC6, TMEFF1, TMEM119, TMEM151B, TMEM198, TMEM200B, TMEM204, TMEM35A, TMEM51, TMEM62, TNFRSF11B, TNFRSF21, TNS1, TNS2, TNS3, TOX3, TP73, TPCN1, TPD52, TPM1, TPM2, TRABD2A, TRAF5, TRERF1, TRIM9, TRPA1, TSHZ1, TSHZ3, TSPAN13, TSPAN18, TSPAN33, TSPO, TTC29, TTYH2, TWIST1, UBASH3B, UGT8, ULBP3, UNC5D, URAD, USP44, VASN, VEGFD, VWA1, VWCE, VWF, WIPF3, WIPI1, WNK2, WNT11, WNT2B, WNT5A, WWTR1, XIRP2, XPNPEP2, ZAP70, ZBTB16, ZBTB46, ZC3HAV1, ZCCHC12, ZCCHC24, ZDHHC12, ZFHX3, ZFHX4, ZFP36, ZIC1, ZIC3, ZIC4, ZMAT4, ZNF154, ZNF488, ZNF512B, ZNF521
Column: mmc6.xlsx-P5_MES_vs_P5_EPI_significant-Unnamed_4

Genes (67): ADAMTS4, ANXA1, BGN, CCBE1, CCDC80, CD248, CD4, CDON, COL11A1, COL12A1, COL16A1, COL1A1, COL1A2, COL23A1, COL26A1, COL3A1, COL6A1, COL6A3, COL9A3, COLEC12, CRISPLD2, EDIL3, EFNA5, EMILIN1, EMILIN2, FBLN2, FBLN5, FBN1, FLRT1, FLRT3, GPC6, HAPLN1, IGFBP7, KERA, L1CAM, LAMA2, LAMA4, LAMB1, LAMC3, LGALS1, LOX, LRRC17, MAMDC2, MATN3, MFAP2, MMP25, NID2, OLFML2A, PCOLCE, PLXDC2, PLXNA2, PRELP, S100A11, SDC2, SEMA3C, SPOCK3, TGFB1I1, TGFB3, TGFBR3, THBS1, TIMP3, TNFRSF11B, VASN, VWA1, VWF, WNT11, WNT2B
Column: mmc6.xlsx-GO_analysis_DOWN_-MES_specific-THSD4; mmc6.xlsx-GO_analysis_DOWN_-MES_specific-THSD4_1

Genes (66): ADCY8, APBB2, ATP8A1, BRSK2, CABP1, CACNA1B, CACNA1E, CAMKV, CD24, CDH2, CELSR1, CNTNAP4, CTNNA2, CTNND2, CUX2, CX3CL1, DES, DMTN, EMB, ENO2, ERC2, FGFR2, GABRA2, GABRB2, GABRQ, GAD1, GPM6A, GPM6B, GRIA3, IGSF9, IGSF9B, INA, ITGA7, KCNC1, KCNC4, KCNK2, KIF1A, LY6G6D, LYPD1, LYPD6B, MAL2, MYD88, MYO5B, NEFH, NPTXR, NPY1R, NRCAM, NRG2, NRXN2, NTRK2, PCDH17, PDE4B, PDYN, PRKCZ, PTPRO, RAB3C, SCGN, SHISA9, SLC18A1, SPARCL1, SRCIN1, STON2, SYNPR, SYT10, TPD52, WNT5A
Column: mmc6.xlsx-GO_analysis_on_UP_-Epi_specfic-Unnamed_28; mmc6.xlsx-GO_analysis_on_UP_-Epi_specfic-Unnamed_30

Genes (2316): A2M, A4GALT, AADAT, AASS, ABCA1, ABCA3, ABCA4, ABCA7, ABCA9, ABCB10, ABCB4, ABCB6, ABCG1, ABCG2, ABHD14A, ABHD16A, ABHD17C, ABHD8, ABITRAM, ABTB2, ABTB3, ACAD8, ACADSB, ACBD7, ACKR3, ACTA2, ACTC1, ACTN3, ADA2, ADAM12, ADAMTS1, ADAMTS10, ADAMTS18, ADAMTS19, ADAMTS2, ADAMTS20, ADAMTS6, ADAMTS8, ADAMTS9, ADAMTSL2, ADCY2, ADCYAP1R1, ADD2, ADGRB1, ADGRE5, ADGRG2, ADPRH, ADRA2C, ADSS1, AFAP1L2, AFF3, AGPAT3, AHNAK, AIF1L, AIG1, AK3, AK4, AKAP1, AKAP6, ALDH1A2, ALDH1B1, ALDH4A1, ALDOC, ALK, ALPK2, ALPK3, ALPL, ALS2CL, ALX4, AMER2, AMOT, AMOTL1, AMOTL2, AMT, ANGPT1, ANGPT2, ANGPTL2, ANKEF1, ANKHD1-EIF4EBP3, ANKLE1, ANKRD27, ANKRD33B, ANKRD36B, ANKRD36C, ANKZF1, ANOS1, ANP32B, ANTXR1, ANTXR2, ANXA1, ANXA11, ANXA2, ANXA6, AOPEP, AOX1, AP1M1, AP1M2, AP1S2, AP1S3, AP5S1, APBA1, APCDD1, APELA, APH1B, APLN, APLNR, APOBEC3B, APOBEC3C, APOC1, APOE, APOL2, APOLD1, APRT, ARAP3, ARC, ARFGEF3, ARHGAP10, ARHGAP20, ARHGAP22, ARHGAP24, ARHGAP26, ARHGAP27, ARHGAP28, ARHGAP29, ARHGAP31, ARHGAP4, ARHGAP44, ARHGAP45, ARHGAP6, ARHGAP8, ARHGEF10L, ARHGEF16, ARHGEF17, ARHGEF19, ARHGEF28, ARHGEF35, ARHGEF37, ARHGEF4, ARHGEF5, ARHGEF6, ARID3A, ARID5B, ARL13B, ARL2, ARL2BP, ARL4C, ARMCX3, ARMCX6, ARNT2, ARRDC3, ARSD, ARSJ, ARSL, ASB8, ASGR1, ASIC2, ASPHD1, ASPHD2, ASPNAT, ASTN1, ASXL1, ASXL3, ATCAY, ATF5, ATOH8, ATP10A, ATP10D, ATP1A3, ATP2A3, ATP2B4, ATP7A, ATP8A1, ATP8A2, ATP8B3, ATRNL1, ATXN1, ATXN7L1, AXIN2, AZIN2, B3GALNT1, B3GALT1, B3GALT2, B3GALT5, B3GAT1, B3GLCT, B3GNT5, B3GNT7, B4GALNT3, B9D2, BACE1, BACH2, BAHCC1, BAIAP2L1, BAIAP3, BAZ1A, BBOF1, BBS5, BCAM, BCAS4, BCDIN3D, BCHE, BCL2, BCL7A, BCORL1, BDH1, BEND4, BEX1, BEX2, BGN, BHLHE40, BICC1, BICDL1, BIVM, BLVRB, BMI1, BMP1, BMP2, BMP4, BMP5, BMP7, BMPR1B, BNC1, BNC2, BNIP3, BOK, BORCS7, BRINP1, BST2, BTG2, BTN2A1, BTN3A1, C11orf87, C15orf61, C17orf58, C1GALT1, C1QTNF6, C1QTNF7, C1R, C1S, C1orf115, C1orf21, C1orf226, C1orf94, C2CD2, C2CD2L, C2CD4A, C3orf52, C5, C5orf24, C6orf132, C7, C8orf88, CA12, CA14, CABP1, CACHD1, CACNA1A, CACNA1C, CACNA1I, CACNA2D2, CACNG4, CACNG7, CACNG8, CADM1, CADM2, CADM3, CADPS2, CALB1, CALN1, CAMK2D, CAMK2N1, CAMKK1, CAMKV, CAMSAP3, CAMTA2, CAPG, CAPN6, CARD10, CARMIL1, CARMIL2, CARMIL3, CASKIN1, CASP7, CASP9, CAVIN3, CBR1, CBS, CBX4, CBX8, CCDC102A, CCDC142, CCDC146, CCDC167, CCDC177, CCDC24, CCDC3, CCDC33, CCDC57, CCDC69, CCDC80, CCDC85A, CCDC92, CCL2, CCM2L, CCN4, CCND1, CCND2, CCNE2, CCP110, CD101, CD200, CD24, CD248, CD2AP, CD40, CD74, CD9, CD99L2, CDADC1, CDC42BPG, CDC42EP2, CDCA7L, CDCP1, CDH1, CDH10, CDH11, CDH2, CDH20, CDH23, CDH24, CDH6, CDHR1, CDHR3, CDK18, CDK6, CDKN1A, CDKN1C, CDON, CDS1, CDX1, CDX2, CDYL, CEBPZ, CELF5, CELSR2, CELSR3, CEP112, CEP19, CEP290, CER1, CERCAM, CFAP119, CFAP298-TCP10L, CFAP410, CFAP44, CFAP92, CFL2, CGN, CHCHD6, CHD3, CHDH, CHEK2, CHGA, CHGB, CHL1, CHMP3, CHPF2, CHRD, CHRDL1, CHRM3, CHRM4, CHRND, CHST7, CHST9, CHSY3, CIART, CIBAR1, CILP2, CIMAP3, CISH, CITED1, CKAP4, CKMT1A, CKMT1B, CLBA1, CLDN15, CLDN19, CLDN6, CLDN7, CLEC1A, CLIP4, CLMN, CLN5, CLN8, CLU, CLYBL, CMAS, CMTM3, CNKSR1, CNKSR2, CNKSR3, CNMD, CNNM2, CNTFR, CNTN1, CNTN4, CNTNAP4, COBL, COBLL1, COL11A1, COL12A1, COL13A1, COL14A1, COL1A2, COL22A1, COL2A1, COL3A1, COL4A2, COL5A1, COL5A2, COL6A2, COL6A3, COL7A1, COL9A1, COL9A2, COLEC12, COMMD3, COMTD1, COQ8A, CORO2A, COTL1, COX7C, CPE, CPED1, CPLANE1, CPQ, CPXM1, CRABP1, CRABP2, CRB2, CREB3L4, CREBRF, CRIP2, CRIP3, CRIPTO, CRIPTO3, CRISPLD1, CRTC3, CRYBG1, CRYBG2, CSAD, CSF1, CSGALNACT2, CSMD1, CSMD2, CSMD3, CSPG5, CST3, CTNNA2, CTNND2, CTSB, CTSC, CTSH, CTSV, CTTNBP2, CUEDC1, CUL7, CXADR, CXCL12, CXCR4, CYB5A, CYB5R2, CYBA, CYP1B1, CYP24A1, CYP26A1, CYP26B1, CYP2S1, CYP4V2, CYP7B1, CYRIA, CYTH3, CYTL1, DAAM2, DAB2, DACH1, DACT1, DACT3, DAP, DAZAP2, DBNDD1, DBNDD2, DCC, DCHS1, DCLK2, DCLRE1B, DCN, DCTN3, DDAH2, DDHD2, DDIT4L, DDR1, DDR2, DDT, DDX25, DEDD2, DENND2B, DENND6B, DGKK, DHRS11, DIAPH2, DIPK2A, DISP1, DKK1, DKK2, DLC1, DLG1, DLGAP1, DLGAP3, DLL1, DLL3, DLX1, DLX2, DLX5, DLX6, DMD, DMKN, DMPK, DMRT2, DMTN, DMXL2, DNAH11, DNAH9, DNAI3, DNAJB6, DNAJC6, DNASE2, DNMBP, DNMT3B, DOCK3, DOCK9, DOK6, DPF3, DPH6, DPP10, DPP6, DPPA4, DPT, DPYD, DPYSL3, DPYSL4, DRC11, DSC3, DSP, DTX1, DTX3, DTX3L, DUSP1, DUSP16, DUSP18, DUSP23, DUSP5, DYNC1I1, DYRK4, DYSF, DZANK1, EBF4, ECE2, ECM1, EDA, EDAR, EDARADD, EDN3, EDNRB, EEF1A2, EFCAB7, EFEMP1, EFHD1, EFNA5, EFNB1, EFNB2, EGFL7, EGFLAM, EGLN3, EIF2AK4, ELAC1, ELAVL2, ELFN1, ELK3, ELOVL2, EMB, EMILIN1, EML2, EMP3, EN1, EN2, ENC1, ENHO, ENKD1, ENO2, ENOX1, ENPP1, ENPP2, ENPP4, ENPP5, ENTPD7, EOGT, EPB41L3, EPB41L4B, EPCAM, EPHA1, EPHA2, EPHA4, EPHA5, EPHB3, EPHB6, EPHX3, EPM2AIP1, EPOP, EPOR, EPPK1, EPS8, EPS8L1, EPS8L2, ERBB2, ERMP1, ERRFI1, ERVH48-1, ERVMER34-1, ESCO1, ESRP1, ESRP2, ETNK2, ETS2, ETV1, EVA1A, EVA1B, EVI5, EVX1, EXOSC5, EYA4, F11R, FAABTP, FABP3, FABP7, FADS3, FAM110B, FAM111A, FAM117A, FAM120B, FAM124A, FAM131B, FAM13B, FAM149A, FAM161B, FAM162A, FAM168B, FAM184A, FAM204A, FAM221A, FAM222A, FAM222B, FAM47E-STBD1, FAM53B, FAM78A, FAM89A, FAM89B, FAR2, FAT4, FBLN1, FBLN5, FBLN7, FBN1, FBN2, FBRS, FBXL14, FBXL17, FBXL3, FBXO27, FBXO41, FBXO44, FCHO1, FCHSD1, FCHSD2, FERMT1, FERRY3, FEZ1, FEZF1, FGD4, FGD5, FGF10, FGF11, FGF17, FGF18, FGF2, FGF7, FGF8, FGF9, FGFBP3, FGFR2, FGFR4, FGFRL1, FHDC1, FIG4, FIGNL2, FILIP1L, FITM2, FKBP11, FKBP1B, FKBP4, FKBP7, FKBP9, FLNC, FLRT2, FLRT3, FLT1, FLVCR1, FLVCR2, FMN1, FMNL1, FMOD, FN1, FN3K, FNDC10, FNDC3A, FOSL2, FOXA3, FOXB1, FOXC1, FOXC2, FOXD1, FOXI3, FOXN3, FOXO1, FOXO3B, FOXO4, FRAT2, FREM1, FREM2, FRMD4B, FRMD5, FRMD6, FRY, FSCN1, FUT1, FUT9, FXYD5, FYTTD1, FZD1, FZD10, FZD5, FZD7, FZD8, GABRA5, GABRB2, GABRB3, GABRG3, GABRQ, GAD1, GADD45A, GAL, GAL3ST1, GAL3ST3, GALNT12, GALNT17, GALNT3, GALNT4, GALNT7, GAP43, GAREM2, GASK1B, GATM, GBA1, GBX2, GCA, GCH1, GCHFR, GCLC, GCNT2, GCNT4, GDF10, GDF11, GDNF, GDPD2, GFPT2, GGCT, GGH, GGT1, GHDC, GLB1L2, GLB1L3, GLDC, GLI3, GLIPR1, GLIPR2, GLIS3, GLMP, GLRB, GLT1D1, GMDS, GNAI1, GNAO1, GNG11, GNPTAB, GOLPH3L, GPATCH11, GPC4, GPC6, GPHN, GPLD1, GPM6B, GPR143, GPR160, GPR161, GPR162, GPR176, GPR27, GPR63, GPRC5B, GPRIN2, GPSM1, GRAMD1A, GRAMD2B, GREB1, GREB1L, GREM1, GRIK4, GRIK5, GRIN2D, GRIN3A, GRK3, GRK4, GRK5, GRM3, GRM4, GRTP1, GSN, GSTA4, GSTM3, GSTO1, GTF2E1, GUCY1A1, GULP1, GXYLT2, GYPC, H1-0, H1-2, H2BC12, H2BC15, H2BC5, H2BC8, H3C6, H4C8, H6PD, HACL1, HAGHL, HAP1, HAPLN1, HAPLN3, HAPLN4, HAS2, HAS3, HBP1, HCFC2, HCN4, HDC, HEG1, HELB, HELZ2, HERC5, HES4, HES7, HEY1, HFM1, HGSNAT, HHAT, HHIP, HHIPL2, HHLA1, HIVEP3, HK1, HK2, HLA-B, HLA-C, HLA-DOA, HLA-DQB1, HLA-DRB1, HLTF, HMCN1, HMGA1, HMOX1, HOOK1, HOOK2, HOOK3, HOXA1, HOXA10, HOXA11, HOXA13, HOXA2, HOXA3, HOXA4, HOXA5, HOXA6, HOXA7, HOXA9, HOXB1, HOXB13, HOXB2, HOXB3, HOXB4, HOXB5, HOXB6, HOXB7, HOXB8, HOXB9, HOXC10, HOXC11, HOXC12, HOXC13, HOXC4, HOXC5, HOXC6, HOXC8, HOXC9, HOXD1, HOXD10, HOXD11, HOXD12, HOXD13, HOXD3, HOXD4, HOXD8, HOXD9, HPDL, HPS3, HS2ST1, HS3ST3A1, HS3ST3B1, HSD11B2, HSPA12A, HSPA2, HSPB8, HTATIP2, HTRA3, ICA1, ICA1L, ICAM1, ICAM3, ICOSLG, ID1, ID2, ID3, ID4, IDH1, IER2, IER5L, IFI44L, IFIT5, IFITM1, IFNLR1, IFT22, IFT46, IFT57, IGF2, IGF2BP3, IGFBP5, IGFBP7, IGFN1, IGSF1, IGSF21, IGSF8, IGSF9B, IL10RB, IL11RA, IL13RA1, IL17D, IL17RB, IL17RD, IL1R1, IL1RAP, IL27RA, IL4R, IL6ST, ILDR2, IMPA2, INA, ING3, INPP1, INPP4B, INPP5D, INPP5F, INSIG2, INSR, INTS6L, IQCE, IQGAP2, IQSEC2, IRS4, IRX3, IRX5, ISLR, ISLR2, ISM1, ISOC2, ITGA11, ITGA2, ITGA2B, ITGA3, ITGA5, ITGA6, ITGA8, ITGB1BP1, ITPK1, ITPKB, ITPR3, ITPRID2, ITPRIPL2, JADE1, JADE2, JAG2, JAK2, JAKMIP2, JARID2, JHY, JMJD1C, JMY, JOSD2, JPH1, JPH3, JPH4, JUNB, KALRN, KANK2, KANK4, KAT2B, KAT6A, KAT7, KATNAL2, KAZALD1, KCNAB2, KCNC1, KCNC4, KCND1, KCND2, KCNH5, KCNK1, KCNK5, KCNK6, KCNMB1, KCNN1, KCNN2, KCNN3, KCNQ2, KCNS3, KCP, KCTD14, KCTD20, KDM4C, KDM6A, KDM6B, KERA, KHDRBS2, KHK, KIAA0040, KIAA0408, KIAA1755, KIF17, KIF1A, KIF21A, KIF21B, KIF24, KIF26A, KIF26B, KIF5A, KIFAP3, KIFC3, KIRREL1, KIRREL2, KITLG, KIZ, KLF15, KLHDC7A, KLHL24, KLHL29, KLHL3, KLHL36, KLHL8, KMT5A, KNDC1, KREMEN1, KRT18, KRT19, KYAT1, L1TD1, LAMA3, LAMB1, LAMC2, LARGE2, LASP1NB, LCK, LDAF1, LDHA, LEF1, LETM2, LGALS1, LGALS3BP, LGR5, LHFPL2, LHFPL4, LHFPL6, LHPP, LHX2, LIMCH1, LIN28A, LITAF, LIX1, LIX1L, LLGL2, LMCD1, LMF1, LMO2, LMO3, LMTK3, LMX1B, LNPEP, LNPK, LOC102724560, LOC122539214, LPAR1, LPAR3, LPAR6, LPCAT1, LPIN1, LPL, LRBA, LRFN5, LRIG1, LRMDA, LRP12, LRP1B, LRP4, LRRC1, LRRC17, LRRC2, LRRC27, LRRC37A3, LRRC4, LRRC4C, LRRC75A, LRRC8B, LRRC8D, LRRFIP2, LRRK1, LRRN4CL, LSAMP, LSR, LTBP3, LUM, LY6G6D, LY6G6F-LY6G6D, LYN, LYNX1, LYPD1, LYPD6B, LYST, LZTS3, MAB21L2, MACC1, MACO1, MACROH2A1, MACROH2A2, MAFK, MAGEL2, MAGI2, MAL2, MAMDC4, MAML2, MAML3, MAN1A1, MAN1A2, MANBA, MANSC1, MAP1A, MAP1LC3A, MAP2K1, MAP2K6, MAP3K20, MAP3K21, MAP3K9, MAP7, MAP7D1, MAPK11, MAPK8IP1, MAPKAPK2, MARCHF2, MARCHF3, MARK1, MARVELD2, MARVELD3, MATCAP2, MATN2, MB21D2, MBNL1, MBNL2, MBP, MC1R, MCRIP2, MDGA1, MECOM, MED12L, MEF2C, MEGF10, MEGF9, MEIOC, MEIS1, MEIS2, MEOX1, MET, METTL8, MEX3B, MFAP4, MFGE8, MFSD1, MFSD2A, MGAT3, MGAT5B, MGLL, MGMT, MGST1, MGST2, MICB, MID1, MID1IP1, MIDEAS, MIF4GD, MIMS2, MINAR1, MINDY4, MITF, MIXL1, MLLT11, MLLT3, MLLT6, MMP14, MMP17, MMP2, MMP24, MMP25, MNS1, MOB3A, MOB3B, MOB3C, MOCOS, MOK, MPC1, MPP2, MPV17L, MRC2, MROH1, MROH8, MSGN1, MSH2, MSRB3, MSX1, MSX2, MT1X, MTA3, MTARC1, MTCL1, MTCL3, MTFP1, MTMR7, MTSS1, MTSS2, MUC3A, MVB12B, MVK, MYC, MYCL, MYH14, MYH15, MYO16, MYO1E, MYO3B, MYO5C, MYOCD, MYOF, MYORG, MYOZ3, N4BP3, NAB2, NABP1, NAIP, NALF2, NANOG, NANOGP8, NAP1L2, NAPRT, NBEA, NBEAL2, NBPF1, NBPF10, NBPF14, NBPF15, NBPF19, NBPF20, NBPF26, NBPF8, NBPF9, NCALD, NCAM1, NCAN, NCKAP5, NCOA5, NCOA6, NCR3LG1, NDP, NDUFAF7, NEBL, NEDD4, NEDD4L, NEDD9, NETO2, NEUROG2, NFE2L3, NFIA, NFIC, NFIX, NHERF1, NID1, NID2, NIN, NIPAL1, NIPAL3, NKAIN1, NKAIN2, NKD1, NKD2, NKX6-1, NLGN3, NLGN4X, NLK, NLN, NLRP2, NMB, NME1-NME2, NME3, NME5, NME6, NMNAT1, NMRAL1, NMRK2, NMU, NNT, NOG, NOS1, NOS1AP, NOTCH2NLA, NOTUM, NPDC1, NPR3, NPTXR, NPY1R, NQO2, NR0B1, NR2F1, NR2F2, NR6A1, NRARP, NRGN, NRIP1, NRIP3, NRP1, NRP2, NRXN1, NSUN7, NT5DC1, NTHL1, NTN1, NTRK2, NUAK1, NUDT7, NUP210, NUTM2A, NUTM2B, NUTM2D, OAF, OAZ2, OCA2, OCEL1, OCIAD2, OCLN, ODAD4, ODC1, ODF2, OGDHL, OLFM1, OLFM2, OLFM3, OLFML1, OMA1, OPLAH, ORAI2, OSBPL10, OSBPL6, OSCP1, OSR1, OTUD1, OTULINL, OTX2, P2RY1, P2RY11, PABPC4L, PABPC5, PAG1, PAIP2B, PAK1, PALD1, PALLD, PALM, PALM2AKAP2, PALS2, PAM, PAQR8, PARD6B, PARM1, PARP14, PARP6, PARVA, PATJ, PAWR, PAX2, PAX3, PBK, PBX1, PBX3, PCBP4, PCDH11X, PCDH17, PCDH18, PCDH19, PCDH7, PCDH9, PCDHA10, PCDHGB6, PCDHGB7, PCDHGC3, PCDHGC4, PCLO, PCNX2, PCNX4, PCOLCE2, PCSK4, PCSK6, PCYT1B, PDCD2L, PDE10A, PDE3A, PDE4D, PDE7B, PDGFA, PDGFC, PDGFRA, PDGFRB, PDIK1L, PDK1, PDK3, PDLIM4, PDLIM7, PDPN, PDX1, PDZD4, PEA15, PENK, PFKFB2, PFKFB4, PFKP, PGAM1, PGBD5, PGGHG, PGK1, PGM5, PHACTR3, PHC1, PHC2, PHF2, PHF7, PHLDA1, PHLDB2, PHYHD1, PHYHIP, PHYHIPL, PIANP, PIEZO1, PIF1, PIK3AP1, PIK3CD, PIK3R1, PIK3R3, PIM2, PIP4K2A, PIP4P2, PIPOX, PITPNM3, PITX2, PKDCC, PKNOX2, PKP2, PLA2G4A, PLAAT3, PLAGL1, PLAGL2, PLAU, PLCB1, PLCE1, PLCG2, PLCH1, PLCXD1, PLEKHA1, PLEKHA6, PLEKHA7, PLEKHB1, PLEKHG1, PLEKHG5, PLEKHG6, PLEKHH1, PLK2, PLPP1, PLPP2, PLPP6, PLS1, PLXDC2, PLXNA2, PLXNA3, PMP22, PNMA2, PNPLA6, PNPO, POC1B-GALNT4, PODXL, POLR3G, POU3F1, POU3F2, PPARGC1B, PPFIA3, PPFIA4, PPFIBP2, PPL, PPM1B, PPM1J, PPP1R13L, PPP1R14C, PPP1R15A, PPP1R16B, PPP1R1A, PPP1R26, PPP1R35, PPP1R9A, PPP1R9B, PPP2R2B, PPP2R2C, PPP4R4, PRAC1, PRAC2, PRDM1, PRDM14, PRDM2, PRDM4, PRELID2, PREX1, PREX2, PRICKLE2, PRICKLE3, PRKAA2, PRKAR1B, PRKAR2B, PRKCB, PRKCE, PRKCI, PRKCZ, PRL, PRMT2IP, PRMT8, PROB1, PROCA1, PRODH, PROM1, PROS1, PROSER2, PROX1, PRR14, PRR22, PRR3, PRR36, PRRG3, PRRT2, PRRT4, PRSS16, PRSS23, PRSS35, PRSS56, PRSS8, PRUNE2, PSIP1, PSTPIP2, PTCH1, PTCHD4, PTGFRN, PTGIS, PTGR2, PTGR3, PTGS2, PTH1R, PTK7, PTPN21, PTPN4, PTPN5, PTPN6, PTPRF, PTPRJ, PTPRM, PTPRN2, PTPRR, PTPRU, PTPRZ1, PURA, PWWP2A, PWWP3B, PXMP2, PXMP4, PYGO1, QRICH2, RAB11FIP4, RAB29, RAB32, RAB36, RAB38, RAB39A, RAB39B, RAB3A, RAB3B, RAB3C, RAB3IP, RAB42, RAB9B, RABGAP1L, RAI1, RALGDS, RALGPS1, RAMP2, RAP1GAP, RAP1GAP2, RAPGEF3, RARRES2, RASGEF1A, RASGRF2, RASGRP3, RASL12, RASSF7, RB1, RBFOX1, RBFOX3, RBM20, RBM43, RBM47, RBMS2, RBP1, RBPMS, RBPMS2, RCAN3, REEP1, REEP6, RELB, RELL1, RELL2, RERG, RET, REV3L, RFFL, RFTN2, RFX4, RGL1, RGMB, RGPD6, RGS12, RGS17, RGS4, RGS9, RHBDD2, RHBDF2, RHBDL3, RHOB, RHOBTB3, RHOC, RHOD, RHOJ, RHPN1, RHPN2, RIC3, RIMBP2, RIMS2, RIMS4, RIN2, RIN3, RIPOR1, RIPOR2, RMI2, RMND5B, RND2, RNF125, RNF135, RNF152, RNF227, RNF24, RNF43, RNFT1, ROCK2, ROR1, ROR2, RORB, RP9, RPE65, RPL22L1, RPL39L, RPP25, RPS6KA6, RRAGB, RRAGD, RRAS2, RRM2B, RSPO4, RTL5, RTN4R, RTN4RL1, RTN4RL2, RUMY1, RUMY2, RUMY3, RUMY4, RUNDC3B, RUNX1, RUNX2, RYR1, S1PR3, S1PR5, SACK1F, SACK1G, SACK1H, SALL1, SALL2, SALL3, SAMD12, SAMD15, SAMD4A, SAMD5, SAMHD1, SARDH, SAT1, SATB2, SCAMP5, SCARF2, SCD5, SCG3, SCG5, SCHIP1, SCMH1, SCML1, SCN4A, SCN4B, SCN5A, SCNN1A, SCRG1, SCRN3, SCUBE3, SDC4, SDK2, SEL1L3, SELENBP1, SEMA3B, SEMA3C, SEMA3D, SEMA3F, SEMA4B, SEMA5A, SEMA5B, SEMA6B, SENP7, SEPHS1, SEPTIN4, SERPINB8, SERTAD2, SERTAD4, SESTD1, SETBP1, SETD6, SETD7, SEZ6L2, SFRP1, SFRP2, SGCD, SGK3, SGMS2, SH2B3, SH2D5, SH3GL3, SH3RF3, SH3TC2, SH3YL1, SHANK1, SHANK2, SHB, SHC2, SHISA2, SHOX2, SIDT2, SIGIRR, SIK2, SIL1, SINHCAF, SIPA1, SIPA1L2, SIRPA, SIRT2, SIRT5, SKAP2, SKIL, SLAIN1, SLC12A8, SLC13A3, SLC15A3, SLC16A1, SLC16A2, SLC16A3, SLC16A4, SLC18A1, SLC18A2, SLC19A3, SLC1A1, SLC1A4, SLC1A6, SLC24A3, SLC25A14, SLC25A21, SLC25A24, SLC27A3, SLC27A5, SLC29A1, SLC29A3, SLC2A1, SLC2A12, SLC2A4, SLC30A4, SLC33A2, SLC35D1, SLC35F2, SLC35F6, SLC37A1, SLC38A4, SLC38A5, SLC39A10, SLC39A11, SLC39A14, SLC39A8, SLC40A1, SLC43A1, SLC43A2, SLC43A3, SLC44A1, SLC45A3, SLC4A11, SLC4A7, SLC4A8, SLC5A3, SLC66A2, SLC66A3, SLC68A1, SLC6A15, SLC6A16, SLC7A2, SLC7A3, SLC8A2, SLC8A3, SLC9A5, SLC9A7, SLCO2A1, SLCO3A1, SLCO4A1, SLFN13, SLIT2, SLIT3, SLITRK4, SLITRK5, SLITRK6, SMAD3, SMAD6, SMAD9, SMAP2, SMARCA2, SMARCD3, SMCO4, SMIM10L2A, SMIM14, SMIM20, SMIM3, SMIM32, SMPD1, SMPD3, SMPDL3B, SMS, SMYD2, SNAI2, SNAP25, SNRPN, SNURF, SNX22, SOAT1, SORL1, SOX13, SOX2, SOX3, SOX5, SOX6, SP5, SP6, SP7, SP9, SPACA9, SPAG6, SPARC, SPART, SPEF2, SPIN2A, SPINT1, SPINT2, SPMIP4, SPON1, SPP1, SPRED2, SPRY3, SPTSSB, SRPX2, SRR, SRRM3, SRRM4, SSBP2, SSBP4, SSC4D, SSH3, ST14, ST3GAL1, ST6GAL1, ST6GAL2, ST6GALNAC3, ST8SIA2, ST8SIA3, ST8SIA4, STAC2, STAG1, STARD9, STEAP2, STEAP3, STK40, STRA6, STRBP, STS, STX18, STX1B, STXBP2, SULF2, SULT1C4, SUN2, SUSD5, SVEP1, SVIL, SYN1, SYNE1, SYNGR2, SYNGR3, SYNPO2, SYP, SYT14, SYT16, SYT2, SYT3, SYT7, SYTL4, TAF4B, TAGLN, TAGLN3, TAMALIN, TANC1, TAP1, TAP2, TAPBP, TBC1D12, TBC1D19, TBC1D8, TBC1D8B, TBC1D9, TBX15, TBX3, TBXT, TC2N, TCAF1, TCEA3, TCEAL2, TCF15, TCF4, TCF7, TCF7L1, TCF7L2, TCHP, TCIRG1, TCTN1, TCTN2, TDO2, TDRKH, TDRP, TEAD4, TENM2, TENM4, TENT5B, TERF1, TERF2IP, TERT, TESC, TESK2, TESMIN, TET1, TET2, TEX261, TFAP2A, TFAP2B, TFAP2C, TFB1M, TGFA, TGFB1I1, TGFB2, TGFB3, TGFBI, TGIF1, THBS2, THBS3, THBS4, THEMIS2, THSD4, THSD7B, THTPA, THUMPD2, THY1, THYN1, TIAM1, TIFA, TIMP2, TIMP3, TIPARP, TJP2, TKT, TLCD1, TLCD3B, TLE3, TLE4, TLE5, TLR4, TMBIM1, TMC7, TMEM100, TMEM109, TMEM117, TMEM119, TMEM121, TMEM132A, TMEM132B, TMEM132C, TMEM132D, TMEM151B, TMEM169, TMEM178B, TMEM200A, TMEM204, TMEM263, TMEM37, TMEM42, TMEM50B, TMEM63A, TMEM74B, TMEM92, TMEM98, TMSB15C, TMT1A, TMTC2, TMX4, TNC, TNFAIP2, TNFRSF10A, TNFRSF11A, TNFRSF11B, TNFRSF19, TNFRSF8, TNIK, TNNT1, TNRC18, TNS1, TNS2, TNS3, TNXB, TOM1L1, TOM1L2, TOP1MT, TOX, TOX3, TP53INP2, TPD52, TPGS1, TPMT, TPPP3, TPST2, TRAF3, TRAF3IP2, TRAM1L1, TRANK1, TRAPPC6A, TRERF1, TRIL, TRIM14, TRIM22, TRIM24, TRIM71, TRIML2, TRIO, TRMO, TRMT9B, TRNP1, TRPC4, TRPM3, TRPS1, TSC22D2, TSEN34, TSHZ1, TSHZ2, TSPAN33, TSPAN9, TSTD1, TTC28, TTC29, TTC3, TTC9, TTLL11, TTLL12, TUBA4A, TUBB4A, TUNAR, TWIST1, TWIST2, TWSG1, TXLNG, TXNIP, TXNRD2, TYMS, TYSND1, UBALD1, UBE2B, UBE2J1, UBE2QL1, UCHL1, UGP2, UGT3A2, UHRF1, ULBP3, ULK2, UNC13A, UNC5C, UNC5D, UNC93B1, UNG, UPP1, URAD, USO1, USP2, USP28, USP30, USP32, USP43, USP44, USP47, USP9X, VASH2, VASP, VAT1, VAT1L, VGLL4, VIM, VPS9D1, VRTN, VSIG10, VSIG10L, VSNL1, VWA1, VWA5A, VWCE, VWDE, WDFY2, WDPCP, WDR31, WDR44, WDR47, WFDC2, WIPF1, WIPF3, WLS, WNK2, WNT11, WNT3, WNT5A, WNT5B, WNT8A, WSCD1, WWC1, XKR7, XPA, YAF2, YBX2, YPEL3, ZAP70, ZBED3, ZBTB10, ZBTB16, ZBTB3, ZBTB38, ZBTB44, ZBTB8B, ZC3H12A, ZC3H12B, ZC3H12C, ZC3H8, ZCCHC12, ZCCHC24, ZDHHC22, ZDHHC23, ZEB1, ZEB2, ZFAND2A, ZFAND2B, ZFHX3, ZFHX4, ZFP1, ZFP30, ZFP42, ZFPM2, ZFR2, ZFYVE16, ZHX1, ZHX3, ZIC1, ZIC2, ZIC4, ZIC5, ZKSCAN1, ZMIZ1, ZMYND8, ZNF101, ZNF112, ZNF121, ZNF217, ZNF229, ZNF235, ZNF25, ZNF276, ZNF316, ZNF324, ZNF385A, ZNF398, ZNF410, ZNF428, ZNF436, ZNF441, ZNF446, ZNF467, ZNF483, ZNF488, ZNF491, ZNF497, ZNF503, ZNF516, ZNF521, ZNF525, ZNF544, ZNF547, ZNF551, ZNF57, ZNF583, ZNF584, ZNF585B, ZNF587B, ZNF589, ZNF596, ZNF671, ZNF677, ZNF70, ZNF703, ZNF704, ZNF713, ZNF771, ZNF775, ZNF777, ZNF800, ZNF804A, ZNF813, ZNF850, ZNF862, ZNF883, ZNF90, ZNRF2, ZSCAN10, ZSCAN22, ZSWIM4
Column: mmc4.xlsx-group_1-gene_id
Caption: each group was generated by comparing each group with all other groups (Figure 3A; **Table S3**)  Table S3. List of genes enriched in each group identified by principal-component analysis, related to Figure 3A

Paper: PMC9023813 (part 2 of 8)
